Paper: PMC9287322 (part 4 of 5)
Source: Rummagene, which extracts columns of genes from supplementary tables. Genes are given as human symbols even where the study used another organism, and not in the table's order.

Column: 41467_2022_31810_MOESM7_ESM.xlsx-Myeloma_Small_Molecule-Gene
Caption: upregulation and ER stress response, may translate into mechanisms of long-term cellular adaptation and resistance**5**  Dataset 5
Genes (1330): TRAM1, TNFRSF1B, LTAP1, TIMM23, ICAM1, CLCN6, HLA-DRB4, POM121C, RPN1, ACP2, NDUFB8, SACM1L, CALHM6, LAMP2, YEATS4, TMEM33, EFHD2, ACSL3, SLC25A4, SEL1L, SEC11A, SLC12A6, SDC1, CRTAP, ABCB1, NDUFB1, ITGB5, ALG2, TMEM126B, CLEC2D, LILRB4, TSPAN4, ITGAL, SQLE, TLR4, MCU, OCLN, CDC42, ADCY6, NCAM1, ST6GAL1, GOLT1B, SLC39A14, TMX1, HERPUD1, LRP8, SFXN1, SSR1, VPS28, GNG5, MT-CO3, PLD3, DCXR, LIFR, MSN, ZDHHC5, EMC1, MFN2, RDX, NRM, GDPD5, TMEM63A, CD83, SEC63, TXNDC11, MEST, ST7, TGFBR1, BCL2, EHD1, ERG28, TMUB1, TMEM167A, ITGB7, RAB5C, ITGAV, CXCL16, PGRMC1, BMPR1A, ERAP1, ERLIN2, SLC43A3, TM9SF1, VAMP8, SLC35B1, GPAT4, ENTPD2, SPTLC1, PNPLA6, MPV17, GNG7, FAR1, SLC25A6, DENND5B, BTN2A1, UNC45A, SLC16A10, HM13, CD33, JAGN1, SLC26A6, GGT1, FNDC3A, YIPF5, POM121, MT-ND5, APBB1IP, TCIRG1, ARL6IP1, LILRA2, NTSR1, YIPF6, PHIP, HIGD1A, ATP1A3, NEU3, ZMPSTE24, VAPA, CYP51A1, SYNJ2BP, SLC25A20, SLC7A11, SCAMP3, PLPP6, FAM20B, ATP13A1, UBR4, HLA-F, ABCB8, DIAPH1, RAB9A, NDUFA1, ATL2, SPCS2, TMEM165, MIPEP, SEC22B, BCAM, SLC25A19, LMAN2, SLC29A2, RAPH1, YPEL5, NEMP1, UGT8, MBOAT1, CD84, OXA1L, SLC4A2, CIB1, UXS1, CD82, LY9, TNK2, SLC6A9, MYCBP2, SLTM, DGAT1, TMEM123, B4GALT7, ITGA6, COX6C, CYBB, ADAM17, TNFRSF8, STX4, SELPLG, ATP11B, NOC4L, SCRIB, UQCRFS1, TOR1AIP2, APP, RAB30, FAS, CD44, SLC25A33, CALCRL, MET, DNAJC16, IL1RAP, PANX1, SLC12A9, TMEM115, TRIM59, CNNM3, TAPBP, SLC25A44, TTYH3, SLC25A16, ENSA, CERS6, CD8B, AGPAT3, IFNLR1, SEMA4B, TMEM131, HACD2, MME, SLC39A8, LMAN2L, GLMP, CHST12, RFT1, ROBO1, ITGAM, FCHO1, LRRC26, CDKAL1, ALG5, SLCO3A1, IL12RB1, SLC36A4, PTTG1IP, S1PR4, WDR11, GET1, MARCHF5, SLC9A6, BAX, ABCB7, ITPR1, TMCO1, SLC33A1, ATP8B2, P2RY10, ALG9, CISD2, EHD4, OSTM1, STEAP3, LPCAT1, ALG6, ATP7A, NCLN, TFRC, CKAP4, LEMD2, TMEM186, MGST1, ANO6, SLC39A6, UCP2, SNTB2, ECE1, CLEC7A, NOMO3, TPST1, CD4, CHST4, GOLGB1, FLOT2, MT-ND1, SLC30A5, YIPF4, LIPE, RPN2, SLC30A7, CEND1, NNT, SEC61G, HACD3, ABCD1, MMP15, LNPEP, ANO5, LMBRD2, NOB1, AP2S1, STS, TMEM41B, CD109, BCAP31, ERGIC3, RAB8A, CKLF, SLC6A15, RAB39B, SLC46A1, IL3RA, LRRC4C, SLC39A3, SIGLEC9, PNPLA8, TMEM38B, P2RX7, EMC4, PVR, ALCAM, F2R, CNTNAP3, NKTR, ITGB2, SLC25A13, TMPPE, CERS2, MAN1A1, PGAM5, ADAM9, PIGK, CLPTM1L, PLXNB1, SURF4, TMEM87A, DNAJA1, TNFRSF10D, MT-ATP8, PRSS21, SLC4A7, MIMS1, LRRC8D, BRI3BP, AAMP, TMEM70, FLOT1, SPCS3, SLC25A11, HLA-A, NDUFB4, DNAJB12, PIGG, SLC25A12, RHOT2, ITGA5, MCL1, CXADR, SMAP1, TMEM51, CHST14, PARL, SLC15A4, DVL2, KIAA2013, TRPV2, ADAM10, CEMIP2, SCARB2, LRRC8A, MAVS, BCS1L, ACSL5, TGOLN2, SLC2A4, DAGLB, CD63, TIMM50, ITCH, TMEM43, INTS5, TMEM209, TMPO, VDAC3, PGRMC2, HLA-DPA1, CDC50A, CCDC51, SCD, RETREG3, AP2A1, TMX2, ABCD3, TNFRSF11A, DOLK, FAM171B, DSG2, RNF5, ANKH, LCLAT1, SLC7A1, FKBP8, TMEM94, TNFRSF17, DHCR24, PIGM, LSR, DERL3, MLEC, STING1, BTN3A2, LRRC8C, ESAM, AFG3L2, FADS3, GALNT7, RTP4, VKORC1L1, CDON, MPDU1, TM9SF4, BPNT2, ST3GAL5, SLC41A3, ERLIN1, MAN2A1, HLA-DQB1, ITM2C, GNA13, TMEM177, SLC25A51, SLC23A2, KCNA3, VAPB, PHKB, ERGIC1, NCSTN, SSR3, ADA, CLDND1, KCNN4, SFXN3, TNFRSF10A, CSF2RB, TIMMDC1, RAB29, ACVR2A, CD276, RAB18, ACVR1, SLC38A7, SLC9B2, TEX10, BST2, SELENOI, IRAG2, B4GALNT1, LBR, TMC8, ROR1, TRPM7, SLC35A2, SYVN1, SLC43A2, PRNP, B4GALT1, PRKAR1A, SSTR3, TMEM41A, SCAMP4, FAM162A, HLA-DQA1, ATP13A3, AOC1, APH1A, UBE2D3, CNNM4, ENTPD4, SYT1, AUP1, ALOX5AP, HIGD2A, PHKA2, CHPF, CYC1, NDC1, IQGAP1, KRAS, LRBA, CPNE1, ARL6IP5, RAB5A, IL21R, CLASP1, SLC43A1, PLXNA1, LGALS1, HLA-E, SGPP1, NCKAP1, NAGPA, PEX12, NEO1, STK10, ANXA2, UNC93B1, EVI2A, GPR15, PROCR, SERINC3, HAVCR2, ALG10B, MFN1, MICA, TBC1D9B, SEPHS1, HRAS, KCNA2, CLPTM1, SCAMP2, RHOG, CD58, MCUR1, TMED4, VKORC1, PTPRK, ADCY3, SLC20A2, KDELR1, DDOST, FAT3, HLA-DRA, PDCD6, MILR1, SLC37A4, MUC21, SLC35D1, SLC39A7, AGRN, PTPRC, ABCC10, SLC38A10, ITGA3, FCRLA, MAN1B1, PECAM1, LMAN1, KTN1, RRAS2, RRAS, L1CAM, LDLR, SLC2A1, PTDSS1, SELL, SLC25A25, JAG2, CSGALNACT2, HGSNAT, ST3GAL6, ROMO1, IFNAR1, SMPD4, APLP2, CPT1A, SERPINE2, LAMP1, AP2M1, SLC3A2, SLC29A1, PEX16, MOGS, TMEM205, DHODH, LETM1, RACK1, RDH11, CD47, LMTK2, MCAM, ELFN2, PDE3B, IL10RB, ICOSLG, PODXL, SLC25A32, ELFN1, PIGU, EMB, ST14, CLIC2, SEC61B, STARD3, PTPRA, ATP13A2, SLC52A2, STIM1, GLCE, TMEM259, ADORA2A, ICAM5, MFSD8, TMEM106B, DERL2, GPAT3, TYRO3, HLA-DRB1, TMED10, CHSY1, F11R, IL2RG, CADM1, GGCX, DPY19L1, SLC16A7, EFTUD2, CD28, MFAP1, NRXN1, NSDHL, ARMCX3, ABCC4, BLK, SLC30A1, ALDH3A2, LILRB1, FASN, SLC27A4, RER1, SIDT2, EMC6, LILRA1, EBP, SLC25A26, PIGN, BSCL2, PTDSS2, LEMD3, TMEM126A, NCR3LG1, ATP8A1, SNTB1, CCR1, TMEM237, GPR55, AMFR, ESYT1, ATRN, CYB5R1, TMEM87B, TMEM245, MANEAL, SFXN4, ITGA4, TMCC3, KIDINS220, ABCC5, TMEM138, SLC1A3, IER3IP1, GGH, MTFP1, NDUFB6, DHRS7B, SLC44A1, TLR9, TRAF3IP3, FRMD3, SLC4A4, TPST2, UBIAD1, GLG1, TAP1, EHD3, SLC38A9, CD320, TNFRSF10B, SLC35E1, PIGO, SGCE, ITFG1, MPC2, CANT1, LRP5, NDUFB5, FAM171A2, BTN3A3, IGF1R, LYSMD3, HACL2, SUN1, SLC5A3, ABCA5, APOO, PTPRJ, NPTN, RYK, PTP4A2, IFNGR1, GOSR1, FAM174A, SCD5, TMX4, NDUFC2, SMAGP, SEL1L3, ATP6V0A1, ATXN2L, RAC1, ATP9B, SLC25A35, FOCAD, SEC11C, SORT1, GALNT2, SCAMP1, ADGRE2, COX15, SPPL2B, STX12, BROX, SLC7A5, GDAP1, ADCY9, OGFOD3, TOMM22, CYP20A1, PLPP1, NPC1, BMPR2, PLXND1, SOAT1, NCEH1, FN1, MPV17L2, CCDC47, VDAC1, ATP2B1, ZFPL1, ERBB3, CEACAM1, CUX1, TMEM161A, ST8SIA4, ATP2A3, SLC26A2, MRS2, CISD1, GGT7, CANX, GLT8D1, BTN3A1, SLC11A2, ATF6B, RHBDD2, TMEM132A, NOMO1, GNA12, NOTCH2, SLAMF7, AVL9, CD86, CYB5B, MGAT4B, FNDC3B, DAG1, POMK, RAB1B, GOLM2, ADRB2, ATP6V0D1, YIPF2, MFNG, CLDN12, TMEM263, SSR4, ELOVL1, CD70, MAGT1, GPC6, MUC1, MFSD6, PCNX3, MACO1, ABCG2, SLC2A5, CD74, CYSLTR1, ATAD3A, CHRM3, PIP4K2A, RNF149, SLC35C1, EI24, MARK3, SPG7, SLC1A4, ST3GAL1, GOLPH3, EPCAM, TNFSF9, RAB27A, TIMM17B, EMP3, B3GNT2, RCE1, SLC12A7, CBARP, PCDH12, ITPR2, RRP12, LSP1, ADAM23, RRBP1, VMA12, MIA3, HLA-DPB1, LMF2, EMILIN2, EMC10, FADS2, ALG11, TMEM9, TRAM2, TMED2, SLCO5A1, GPR107, FDFT1, TAP2, CEPT1, SLC22A23, ATL3, FCER2, CNTN1, WFS1, RHEB, F8, TM7SF2, FUT8, LPL, CNNM2, UBE2J1, TMEM179B, HCLS1, FAM171A1, SPTLC2, RPSA, XXYLT1, QPCTL, ADGRG1, RTN4, DPM3, PDCD1, SEC62, GIMAP2, EIF2AK3, P4HTM, GNPTAB, LPCAT4, SLCO4A1, FKBP11, SYPL1, HLA-G, QSOX2, ABHD12, CDH17, GPR180, FAM234A, GXYLT1, PLPP3, CD99L2, SLC9A1, CD40, PODXL2, RMP64, SLC7A7, SEZ6L2, ATP2B4, CLDN3, SSR2, AGPAT5, RAB5B, XK, MFGE8, LRIG1, ADAM15, DPAGT1, MTX1, IGSF8, C16orf54, SLC12A2, RHOT1, STX7, BLTP1, ESYT2, AP2B1, PACC1, DNAJC19, GALNT1, ATP5MK, PLXNB2, PTPRCAP, LRFN1, SLC19A1, ATF6, ATP1A1, POMT1, TTYH2, SUN2, ABCC1, PTPRS, MT-ND4, TXNDC15, AP2A2, DCC, COMT, TAOK2, INTS1, CDIPT, PRSS2, STX11, RAB35, ERAP2, AGPAT2, CLMN, SLC20A1, SNAP23, FLVCR1, ITGA2, ATP6AP2, SLC10A7, DNAJC1, SLC25A40, EMC3, CXCR4, CD59, ATP2A2, CHPF2, ENTPD8, BAK1, ATP11A, S1PR1, PLXNC1, OPA1, STT3A, CLIC1, NOTCH1, AAK1, SPN, IMMT, ATP11C, CD38, VMP1, NAE1, LRRC8B, MAN1A2, MAN2A2, SLC38A1, MGAT2, P2RY8, SFXN2, CIP2A, MYADM, MTCH2, TMEM192, SERINC1, PON2, B3GALT6, SLC25A23, TMEM68, USE1, RHOA, TMEM62, MT-CO2, C1orf159, SIRPA, SLC25A3, VSIR, FADS1, TMEM63B, DMD, DHCR7, SPINT2, PIK3C2A, NECTIN3, ANO9, HS2ST1, ATP6V1D, ITGB1, SLC5A6, SLC12A4, PSD4, SLC25A15, EPHB4, RELT, TAPBPL, SLC44A2, TM9SF3, PPM1L, BSG, NFXL1, DAD1, MBOAT7, CAP1, ENTPD6, LRP1, CD48, TSPAN14, LAMB3, TM7SF3, ICAM3, SLC45A4, ST6GALNAC4, GOLIM4, SLC26A11, CHST7, SLC6A6, ADAM22, USP19, SLC75A1, RTN4RL2, SLC25A46, ENPP1, TMEM67, TECR, SLC17A5, CLN3, TMEM11, LAIR1, CPD, LYN, B4GAT1, CNTNAP1, GALNT10, HYAL2, ABCD2, ADGRG6, TMEM97, RHBDF2, SLC67A2, SLC30A6, B3GALNT2, PIEZO1, EMD, PIGQ, GALNT3, CYBC1, INSR, SDHD, SLC4A11, MTDH, TSPO, CDS2, STX18, TANGO6, NDUFB11, TM9SF2, ARHGAP17, CD99, SYK, EFNB1, LPCAT3, IL17RA, TNFRSF18, CHAF1B, ERMP1, KCNAB2, CA9, LRRC59, MGAT1, MMGT1, B3GAT3, SLC16A3, ATP6V0A2, C3AR1, SGPL1, TMC6, LAPTM4A, NECTIN1, MPHOSPH6, LAX1, RMDN3, SLC33A2, NCKAP1L, NECTIN2, EFR3A, LRFN4, IGF2R, ADGRE5, SEMA7A, TMEM117, ORAI1, RAB33A, TMEM63C, TOR1AIP1, COX11, JAG1, SYNE3, DNAJA2, ZDHHC18, NRP2, CAMK2D, ENPP4, SLC1A5, HSD17B7, UBR3, SLC25A42, NENF, SLC9A9, CLIC4, CD300A, SLC35B2, NCAM2, MELTF, VDAC2, SPNS1, PICALM, XYLT2, SRPRB, SURF1, CADM4, B4GALT3, MYORG, TMED5, ATP1B1, TGFBR2, KIAA0319L, RTN1, HLA-DRB3, ANTXR2, GYPC, G6PC3, SLC19A2, DERL1, YIPF3, IL6ST, S1PR2, MBTPS1, YIF1A, SLC25A24, TMEM109, CYBA, TIMM21, NRCAM, SLC30A9, SLC16A1, CLCC1, FGFR1, TMED9, TMEM256, TOMM20, GPM6B, MT-CO1, THEM4, MFSD1, SEC61A1, RASA3, NIPA1, ASPH, ADCY7, REEP5, SYTL1, UBAC2, SLC7A6, OSTC, SCARB1, ABHD16A, CNP, ACSL4, P2RX1, IFNAR2, GALNT6, STX5, FAM234B, C1GALT1C1, ERGIC2, NDUFB3, GPHRB, HMGCR, MGST3, LILRB3, PIGB, COQ8B, RELL1, ALG3, SLC38A2, HLA-DMB, ICMT, PEX11B, EPHB2, YIF1B, SLC25A1, TMED7, GOLM1, SLC35F6, LIN7C, SPCS1, CMTM6, ENTPD1, ADGRL1, MAPKAP1, MCOLN1, FOXRED1, PRAF2, TOR4A, SYNGR2, ATP2C1, CCPG1, SLC35F2, VPS35L, RAB11B, NDUFA13, PTPRM, MYO1G, FIS1, TLR6, INTS2, YME1L1, ICAM2, ERN1, RAP1B, PIGS, KCNQ5, KDELR2, IFITM1, MERTK, COMTD1, ARL6IP6, SUSD3, NUP210, TPCN1, TMEM120A, GDE1, SIT1, SLC35A1, TSPAN3, SRGAP2, ARFGEF3, ATP1B3, CLN6, SEMA4A, LPCAT2, PCDH1, SLC25A10, TENM3, PRRT3, TMCO4, SLC39A10, NAPA, DCBLD1, SIGLEC7, DDR2, HSD17B12, MGAT3, ALG1, ACVR1B, CD37, ABCA1, PIP5K1A, FCRL4, SYNE2, MADD, SPG11, CCDC90B, XPR1, GAPVD1, GALNT14, IL27RA, HVCN1, ABCB10, CD53, MPZL1, EFCAB14, SDHC, RUSF1, P2RX4, C1GALT1, TOMM70, GPAA1, CD36, ABCB6, MARK2, SLC67A1, PIGT, CLCN7, ITGB6, STOM, MCUB, ATG9A, MTCH1, IKBIP, SLC25A22, APMAP, TMEM147, ABCA7, SLC2A3, ACSL1, NUMB, SEMA4D, MANEA, MFAP3, TOMM7, PRKD2, PEX3, TAPT1, STT3B, YIPF1, NT5E, TMX3, GPR108, COX7C, EPHX1, EMC7, TMEM214, SLC22A5, SV2A, TMED1, MPC1, SLC25A17, VTI1B, CD151, TMED3, ODR4, RFTN1, SLC38A5, SLC31A1, SLC9A7, TMEM201, SLC25A5, AGPAT1, CCR10, EVI2B, FCMR, HERC1, TLR7, ABCB11, GRAMD4, EDEM1, RAB3D, SLC2A6, ELOVL5, PTPRF, AQP3, ATP6AP1, ALG8, RP2, P2RX5, CD46, FAM8A1, LY75, MSMO1, MGAT5, STX17, DLG1, COX20, PLXNA2, TMEM59, M6PR, ATP5MF, ITPR3, PREB, SLC61A1

Column: 41467_2022_31810_MOESM8_ESM.xlsx-H929-Gene
Caption: and PTPRC/CD45 showing common changes between the two lines. Source data in Supplementary Data **6**  Dataset 6
Genes (875): CANT1, RHOG, SEMA4A, RAB5C, STS, SLCO4A1, ANPEP, P2RX7, KIAA2013, GXYLT1, CEMIP2, PGRMC2, PECAM1, CD33, CILP, TOMM70, HSD17B12, STEAP3, CDC42, M6PR, IGSF3, GLT8D1, HMGCR, TMED1, LY9, UNC93B1, COMTD1, UBE2J1, TMED4, JTB, PTPRF, TMCO1, ATP1A3, NECTIN1, RHOT2, PODXL, SIDT1, TRAM1, LILRB4, FAM174A, TMEM179B, COX7C, TMEM132A, LRFN3, ADAM10, JAM2, VAPA, AFG3L2, DPM3, GPC3, CD48, FLVCR1, SLC38A10, SIRPG, NDUFA13, SERPINE2, PGAP6, ALG1, ATP1B1, TSPAN3, TM2D1, TMEM63C, ASPN, IL10RB, VDAC3, ATP2B4, SLC22A5, TGFB1, PTDSS1, SLC7A2, PCDH9, TMX3, CDH4, RTN4R, LRP1, SLC29A1, MPZL1, DIAPH1, VSIR, SSR1, PIEZO1, SLC43A1, DAG1, TMEM9, EFTUD2, ABCB7, LAMP1, SCAMP1, SDHD, CCR10, GOLIM4, SLC7A5, RHBDF2, FZD6, EHD1, TGOLN2, LYN, TRPV2, GALNT2, PDCD6, MMP16, ULBP3, VDAC2, CLN3, MYORG, SSR2, DNAJC1, DCBLD1, MGAT3, LMAN1, FN1, KCNA3, CEACAM1, GCNT1, TSHR, CNTN1, PREB, TM9SF2, MPDU1, MT-CO1, RAP1A, GOLM1, MAN1A1, SDHC, PTPRS, LAMP2, INSR, FGFR3, KDELR1, PTPRA, NECTIN3, FAM20B, EMD, FZD1, SLC25A1, FCRL5, PON2, F2R, SLC25A11, ICAM1, IGSF8, FMOD, EXT1, NUS1, CD58, EFNA3, MFGE8, VNN2, PTTG1IP, APP, SLC9D1, LETM1, SLC38A5, AUP1, SEMA4D, TSPAN33, IQGAP1, F2, FLOT2, ERGIC1, GPHRB, SLC12A2, NDUFB8, TMEM214, SEMA7A, PTPRM, LRRC8C, SLC35E1, TMC8, CD274, B4GAT1, ATP11B, CLIC4, MFAP3, PTCH1, CLN6, SLC25A3, FKBP11, ST3GAL4, RACK1, PIGS, CD1D, FLT3LG, ATP6V0A1, PLP2, SELL, CD44, CRELD1, CD47, LRIG3, ATP6V0A2, ASPH, SFXN1, EVI2A, SLC3A2, SLC16A3, IKBIP, SEZ6L2, P2RX1, ABHD12, PHIP, SLC2A1, SDC1, SLC25A42, NNT, LMBRD2, TMEM161A, NCSTN, LDLR, SEC63, ATP1A1, SLC5A6, SEC61G, MLEC, BCAP31, ST3GAL2, TMEM94, ABCD3, SLC39A7, MTCH2, HLA-A, TMEM205, NSDHL, ITGB7, IGF1R, CDH2, RPN2, PRNP, EPHB1, TPRA1, LIME1, EMC10, LAIR1, MICA, MAN2A2, PODXL2, SIDT2, SEL1L3, MTDH, SLC6A8, BCS1L, STK10, TMEM9B, AMIGO1, PIK3IP1, PGAM5, ABCC1, LY75, TMEM41B, SEL1L, FAR1, SLC7A6, GPR55, MELTF, LBR, OXA1L, ITGAL, ADGRL2, SEMA4C, SEC61B, ADGRA3, EDA2R, POMK, EMP3, FAP, GPC4, ACSL4, ST3GAL1, QSOX2, CHSY1, NUP210, OSTC, SMPD4, SLC38A9, ITGAV, ALCAM, CERS6, ZDHHC5, CLPTM1L, CADM4, KCNN4, CLEC1A, TMEM51, TLR9, GPM6B, SLC26A6, SERPINC1, TMEM33, IFNAR2, ARMCX3, NOMO2, HS2ST1, GYPC, MT-CO3, NEO1, SLC2A12, ITGB2, EHD3, LILRA2, TMEM117, DERL1, NCKAP1L, ICOSLG, SLC25A12, ELOVL1, TSPAN4, JAG2, TREML2, HLA-DPB1, FCMR, SEC11C, SYVN1, LEMD3, TXNDC11, CD55, NPTN, ADGRG5, TM2D3, GOLPH3, TM9SF1, TMEM70, SYNE3, ANOS1, CD164, GALNT1, RUSF1, PNPLA6, TSPAN31, RAB27A, EFNB2, SLCO3A1, EXTL3, ADAM17, BRI3BP, RYK, TMEM237, ITGA7, SUN2, LCLAT1, ABCA7, PRKD2, SFXN4, CRLF2, BTD, CNNM4, ALG3, LAMP5, FCRL3, SLC16A1, GPAA1, ATP11C, FCRLA, PTGES2, SACM1L, EVI2B, SLC20A2, SLC38A1, SPCS2, GAS1, DHRS7B, LEMD2, SURF4, SLC25A13, CHRM3, HERPUD1, SLC4A7, EMC1, LMF2, LRRC4B, SLC30A1, YIPF3, TM9SF3, BTN2A1, P2RY8, GDE1, P2RX4, S1PR2, VMP1, ECE1, MBTPS2, FLOT1, NTRK1, CD276, IL1RAP, CERS2, CD28, TMC6, SLC35F6, CYSLTR1, MBOAT7, ITGB1, RTN4, SLC12A6, PTPRG, HLA-B, SLC35B2, TSPAN13, IL27RA, ESYT1, SLAMF7, NCAM1, NOC4L, ALG9, FGFR1, RPSA, ALG5, CLCN5, P2RY6, PEX16, SCNN1B, STOM, ICAM2, TMEM248, NDUFB3, CD99L2, TENM3, TIMM50, ANTXR1, SLCO4C1, TTYH3, STT3A, NPC1, CLPTM1, BMPR2, ITGA6, IL6ST, ORAI1, TFRC, ITGA4, HYAL2, ST8SIA2, ADCY9, CNP, PTPRD, SLC6A6, PON1, MILR1, COX6C, YIF1B, SLC1A4, MPV17, CNIH4, C1orf159, APLP2, ALG12, AP2A1, CRIM1, ADGRL1, ENPP4, SLC11A2, ZMPSTE24, CYC1, NRCAM, CLIC1, TECR, SLC4A2, RRBP1, TSPAN9, HCLS1, CD79B, TMED9, TSPAN14, SLC9A6, MFAP3L, VTN, SLC43A3, KRT1, ATP13A3, SLC9A7, AGPAT5, BST2, MOGS, LRRC8A, SLC25A46, ENTREP3, C5orf15, TMEM259, SLC17A5, F2RL3, MAN1B1, TM9SF4, NDUFB11, SLC25A6, LSP1, LARGE1, ANKH, CLDND1, SLC14A1, SCARB2, MCOLN1, TEX10, CIB1, TPST2, DCBLD2, ST6GAL1, ATP2A2, ITFG1, GLMP, P2RY11, SRPRB, MGAT2, CD38, SPCS1, CDIPT, EMC4, DNAJA1, CXCR3, TOMM22, OPA1, PACC1, SNAP23, ADAMTS15, GLG1, ADORA2A, ABCC4, MET, PLXNC1, ABCD1, TMEM109, PTGFRN, GALNT10, ACSL3, RAB35, ESAM, ATP8B2, RAB8A, FGFRL1, ERN1, TMED2, LAX1, SLC39A14, NOTCH1, LRRC59, LRIG1, MTFP1, DAD1, ATXN2L, ATP6V0C, ITGB5, NCLN, TMEM192, PLAUR, ACP2, EMB, GALNT7, TMEM245, CXADR, GPC1, JKAMP, RNF149, FAM162A, MRS2, SSR3, LNPEP, CD109, HM13, BAX, POMT1, GPR107, CSF2RB, NDC1, ALG2, OGN, PIGU, SEC22B, ATP2A3, ATP2B1, GLIPR1, RECK, TOR1AIP1, CD300A, TMEM181, F11R, CEND1, ATRAID, SLC25A22, SPCS3, KIAA0319L, TMEM87B, TMEM184B, LILRB1, TMEM165, ROR1, EFNA4, CD99, DCXR, HLA-C, SLC30A7, SLC39A8, LRRC8D, CASD1, CHST12, CHPF2, ICAM5, ITCH, TMEM167A, GGH, ATP13A1, ADAM9, ERMP1, UXS1, ERGIC3, HACL2, PLXNA3, CD37, HBEGF, SPPL2A, NDUFB5, CACNA2D1, HIGD2A, MME, PLXDC2, SLC9A1, CLDN12, CANX, SLC25A5, GALNT3, SPN, ERAP1, EMC7, SLC75A1, BSG, PTPRK, TLR4, CPD, HIGD1A, SEC61A1, SEMA4B, SLC2A5, CD82, ITGA2, SLC9A9, HACD3, CCDC47, SLC15A4, CD9, SSR4, ATL3, NDST1, ICAM3, NAPSA, PEX3, PLXNB2, MT-CO2, SPPL2B, UBR4, TMEM87A, PLXNA1, FAS, ABCB6, IL17RA, BSCL2, TAP2, TMED7, TMEM154, ATP6AP1, ATRN, ITGB3, C16orf54, TNFRSF14, SERINC3, NAGPA, ITGA8, AP2B1, SEC11A, ACVR1, HLA-F, LMAN2, SLC25A20, DNAJA2, CD151, B4GALT3, FICD, MSN, SCARB1, CISD2, CCPG1, SLC31A1, LRP10, MGAT1, FAM234B, SERINC1, LMAN2L, SCAMP3, SLC39A10, ATP5MF, CD40, PIGT, AQP3, P2RY10, SLC45A4, MPV17L2, JAM3, DSG2, SLC2A4, UQCRFS1, TMC7, MFSD6, RPN1, JAG1, TYRO3, IGF2R, CNTN4, ITGA3, ATAD3A, ATP7A, SLC23A2, SLC25A32, LRFN1, NT5E, ERGIC2, MAVS, SLC35A5, CPNE1, MGST3, RELL1, ENPP1, SLC26A2, SLC36A4, YIF1A, LGALS1, BPNT2, TIMM21, EFNB1, MR1, CPT1A, GPR108, RRP12, RNF122, AVL9, ARL6IP5, ST3GAL6, ADAM15, FKTN, IGFLR1, MAN2A1, TMX1, IFNAR1, GNA13, COX15, RER1, COMT, SCAMP2, TAP1, CD53, ECM1, PLD3, DISP2, SLC46A1, CD68, VDAC1, SYNGR2, FBLN1, SEMA6D, TNFRSF10A, GRK6, CD46, SLC44A2, TMED10, ADCY7, ATP6AP2, ANXA2, SLC39A6, EI24, C1GALT1, CNNM2, TAPBP, CTHRC1, ST8SIA4, CSPG5, STT3B, PLPP2, SLC25A19, EDEM1, SLC37A4, SLC7A1, LMBRD1, FCRL2, SLC33A1, B3GNT2, PIGK, IMMT, ADAM22, SLC12A9, ABCG2, TXNDC15, SELPLG, MERTK, ERLIN2, STIM1, SLC25A10, TSPAN7, SLC12A4, CD83, CD86, PEX11B, SLC2A13, APMAP, SLC12A7, ANTXR2, ADAM23, SYPL1, FAM234A, TPBG, SORT1, FASN, SLC1A5, ZFPL1, MFSD8, SLC38A2, RTN4RL2, TNFRSF10B, CRTAP, PRKAR1A, ITM2B, CD63, B4GALT1, CDC50A, SLC27A4, MIA3, CD320, ROBO1, NOMO1, AP2M1, SLC19A2, TMEM106B, CILP2, MAGT1, GNPTAB, HEG1, TSPAN15, LRP8, CADM1, TMPO, MANEA, TMX4, ADAM19, DHCR7, LAMP3, CNNM3, ABCA1, IL6R, SLC44A1, HVCN1, GGT1, PTPRC, ANO6, WFS1, OSTM1, GOLM2, CHST7, FAT1, PLPP1, PTPRJ, LPCAT1, SLC5A3, PANX1, GPR132, DDOST, HLA-E, NOTCH2, FGFR4, NCEH1, CDON, ATP1B3, RAB18, TOR1AIP2, CCR1, EPHA4, TNFRSF17, ERAP2, IFNGR1, IL10RA, CD59, EPHB2

Column: 41467_2022_31810_MOESM8_ESM.xlsx-OPM2-Gene
Caption: and PTPRC/CD45 showing common changes between the two lines. Source data in Supplementary Data **6**  Dataset 6
Genes (849): ITCH, GALNT3, SLC43A3, TSPAN3, VDAC2, CD164, B3GNT2, PTPRS, SCARB2, DNAJA2, APMAP, ABCB6, PVR, SLC15A4, MPC1, PIGU, GOLM2, SYNGR2, CLIC1, DPY19L1, ST8SIA2, FZD4, PXDN, CLIC4, MAN1A2, LY9, IQGAP1, SIDT2, ITGA8, DOLPP1, EFNB2, ADCY6, CD99L2, RAB35, CD59, PTPRF, SEMA4C, CANT1, NT5E, LAMP3, TM9SF1, ADAM23, YIF1A, FAS, JAG1, SLAMF7, ATP2B1, ITM2A, IGF2R, ST3GAL1, CILP2, TMED1, TMX3, CRTAP, RUSF1, LARGE1, STS, LIFR, LMAN2, FLT1, SPPL2B, NEMP1, TPCN1, SLC2A5, RER1, CD33, AP2A2, PLXNA2, SLC38A5, NECTIN1, OPA1, ITFG1, TSPAN15, MICA, ITGA6, CEACAM1, SLC19A1, ALG3, MBTPS1, BPNT2, MTFP1, GOLM1, UBR4, TSPAN13, TFRC, MAN1A1, GLMP, IL17RA, ALG2, YIPF3, B4GALT1, ATP13A3, SPN, FGFRL1, TMED4, STIM1, RECK, IMMT, GYPC, CNNM3, ICAM5, LRRC8C, SEC11A, TREML2, LRRC59, TSPAN7, PLXDC2, MPC2, ALG1, TMEM167A, MAGT1, M6PR, ATL3, TMEM248, ITM2B, HLA-A, CD55, EIF2AK3, HLA-E, TMX2, CHST10, FZD6, NOMO1, UBE2J1, NNT, SLC7A2, CLN3, UNC93B1, NTRK2, CLPTM1L, ERLIN1, NPC1, CAP1, CNNM4, MBTPS2, SLC39A14, EMC10, SLC12A9, PIGG, GGH, TOMM22, TSPAN4, AFG3L2, ATRN, SLC37A4, HS6ST1, ARL6IP5, AVL9, TGOLN2, MFAP3L, ICAM2, SLC1A4, TAP2, ALG9, CLCN5, TMEM87B, SCAMP3, SLC16A1, IGF1R, GALNT10, EFNB1, TMEM117, TMED9, HYAL2, LRRC8A, SLC7A11, CNNM2, ENPP1, HLA-B, PREB, SIGMAR1, SUN2, TMEM231, SLC25A22, TMEM63C, COX7C, GPR108, AQP3, NTRK3, HSD17B12, SDC2, ATP6V0A2, ST3GAL6, MT-CO2, IL27RA, CERS2, CYBB, PRKAR1A, PGRMC2, SLC36A4, P2RY8, SYPL1, RACK1, ITGB7, TM7SF3, TEX10, TMEM94, SLC25A6, ITGA4, RHEB, TMEM41B, SLC35E1, SLC39A6, ICAM1, AP2B1, PACC1, NSDHL, BGN, ESYT2, HS2ST1, F2R, ABCD3, TMCO1, HLA-C, JKAMP, CNTN5, BCAP31, SLC35B2, KIAA0319L, HGSNAT, SFXN1, CDS2, VTN, OSTC, EMC1, TMC6, LRRC8B, PLXNB2, TGFBR2, TM9SF2, CISD1, CD44, EPHA4, TM2D1, DGCR2, TM2D3, PDCD6, TAPBP, SLC33A1, MIA3, ALCAM, DCXR, ANTXR2, SLC35A1, SLC2A1, POFUT4, TMEM63A, SLC12A2, SLC17A5, LDLR, LAIR1, EMP3, TOMM70, TMEM9, BSG, CDH2, TSPAN33, ATP6AP2, PTPRA, CACNA2D1, TM9SF4, EFCAB14, CD47, EFNA3, SCAMP2, NCAM2, BTD, EDEM1, EVI2B, LBR, ANO6, TMTC4, ERAP2, CADM1, COL3A1, ERAP1, SLC52A2, ATP5MF, EPHX1, TSPAN1, ENTPD5, EDA2R, SPTLC1, EPHB2, ITGAL, ANKH, CYB5B, MSN, CIB1, LPCAT2, POFUT3, NDC1, CLPTM1, HM13, ZDHHC5, PANX1, FLRT1, SLC2A4, MAN1B1, BMPR2, RTN4R, IL4R, TIMM50, LRRN1, ADAM10, DNAJC1, TMEM109, MFAP3, LGR4, SLITRK5, SLC19A2, TMEFF1, DCBLD1, WFS1, MGAT2, SLC9A6, ITGB1, ERGIC1, ABHD12, SSR2, LILRB2, CD274, ADAM9, CAMK2D, ERN1, ATP7A, PLD4, CDON, TSPAN31, RAB8A, MTCH2, SPCS3, DSG2, SLC9A1, TMEM43, EFNA5, CDH4, CD53, CDC42, PEX11B, OSTM1, UGT8, LPL, IRAG2, ABCC1, FLOT2, ST3GAL4, OGFOD3, LRP6, ZFPL1, SSR1, PON1, ROBO1, ATP1A3, GPAA1, MCOLN1, SELPLG, NUP210, PLXNB1, MR1, GLT8D1, LAMP2, EHD3, FAR1, ACSL4, ITM2C, GXYLT1, PTPRD, RHOT2, CPD, SLCO4A1, MET, ORAI1, TSPAN14, BSCL2, ECM1, LEMD3, ADAM15, PIGN, ATP6V0C, DHCR7, HSD17B7, NPTN, SMPD4, IL1RAP, LILRB1, CD28, VSTM4, SLC38A10, TRIM72, STING1, BAX, GOLPH3, RTN4RL2, TTYH3, AP2M1, ERMP1, PTPRC, SLC5A6, TMX1, LMAN1, RRP12, TRPV2, SLC23A2, PTCH1, SEL1L, IKBIP, RELL1, ATP1B3, FLVCR1, GNA13, SLCO4C1, CD58, TMEM87A, SPPL2A, HACD3, MEGF8, ADGRA3, ATP11B, CACNG6, MAN2A1, SLC7A5, LRP10, APH1A, SLC39A10, TMEM179B, SLC11A2, SLC6A6, SLC4A7, GALNT7, B4GAT1, P2RX1, PGRMC1, TMEM132A, NOTCH1, GALNT11, TM9SF3, ATP1B1, TAP1, ALG5, LRRC4B, ADGRA2, SPCS1, SYT1, CADM4, SYNE3, SLC39A8, APP, TOR1AIP1, ACSL3, SLC39A7, MARK2, ADCY3, CPNE1, STT3A, SRPRB, ATP6AP1, ATP11C, AP2A1, JTB, SLC31A1, TMED2, PIGT, TMEM209, CD320, PGAP6, RAB18, SLC35F6, MYORG, SLC25A12, LPCAT1, DCBLD2, ATRAID, TMX4, TMEM9B, IL10RA, CERS6, ITGB2, MTX1, SORT1, HLA-DRA, CNP, RHOG, DERL1, B3GAT3, DIPK1A, AUP1, PLPP3, PLXNC1, SLC30A1, DDOST, NDST1, GOLIM4, KRT1, TMEM181, ZMPSTE24, STOM, ERGIC3, EMD, RMDN3, SLC26A2, SURF4, GPC4, SLC25A10, IGSF3, TYRO3, ATP6V0D1, ADGRL2, TSHR, QSOX2, TLR5, EMC7, PRNP, PIEZO1, TRAM1, TMEM192, GLIPR1, GLCE, TMEM11, CCDC47, STBD1, SLCO3A1, IFNAR2, CISD2, LGALS1, SLC29A2, SLC6A8, FAM174A, SUN1, ICAM3, LINGO2, CCR1, PODXL2, IL6R, ECE1, TMEM200A, CHPF, DAG1, LRIG1, SLC9A9, PRKD2, SLC22A5, SLC7A6, CASD1, RPN2, DPM3, SLC38A1, COMTD1, SLC3A2, CYC1, RPN1, RRBP1, SLC44A2, SLC25A1, TNFRSF10B, SLC20A2, SUCO, LY75, COX15, MTDH, SSR3, RXYLT1, CHST15, RPSA, BTN2A1, POMK, MGST3, SLC25A46, LIME1, CADM2, ABCG2, BACE2, SLC25A11, KIAA2013, INSR, TPBG, C1orf159, SLC25A20, ATP2A2, LYN, TMPO, SLC25A5, CD1D, PGAP3, SLC6A9, CNIH4, CTHRC1, PLPP1, COMT, FAM20B, UXS1, LEMD2, ST14, CDC50A, TGFB1, HLA-F, CD63, P2RX4, NOTCH2, PIGS, ADAM17, PICALM, SEC61A1, TMEM165, ABCA7, S1PR2, IL6ST, TNFRSF17, SPCS2, DHRS7B, NAPA, MGAT1, GALNT1, GPHRB, SLC45A4, COX6C, CYP20A1, LNPEP, PIP4K2A, PTPRM, TMEM259, EHD4, FAM234A, SLC25A15, MANEA, P2RX7, MME, SUSD1, SFXN2, PLP2, LAMP5, VDAC3, FKBP11, TPST2, CEMIP2, SLC12A6, PIGK, TENM3, IFNGR1, RNF149, SLC35A5, SLC38A2, CD68, P2RY10, ENPP4, ATG9A, CCR10, ATP2C1, GNPTAB, SLC8B1, ELOVL1, CHPF2, SLC1A5, TMEM161A, SACM1L, PTPRG, PCDH9, CD48, IFNAR1, CXCR4, GGT1, IGSF8, TECR, ATP13A1, PGAM5, AJAP1, CLCN3, MLEC, SERINC3, TMEM67, PLD3, ATP8B2, PTDSS1, ABCA1, ITGA5, SELL, CD38, ANOS1, VDAC1, SCN9A, FAM162A, SERPINC1, MAN2A2, ERGIC2, ATP1A1, FOXRED1, PLXNA1, F2, HCLS1, RDH11, TNFRSF1A, SLC5A3, SLC2A13, GALNT2, SLC27A4, LRFN1, SFXN4, CYB5R1, P2RY6, ARMCX3, LILRB4, MEGF9, ST8SIA4, AGPAT5, ITGA2, CD82, SEMA4B, LMBRD1, CHST12, SLC9D1, UQCRFS1, CANX, LMF2, DLG1, CKAP4, CD46, RAB5C, TMED10, MOGS, FLOT1, SLC26A6, ASPN, RHOA, NCSTN, PTTG1IP, SEC61B, STT3B, SLC25A4, TMEM33, LRRC8D, AOC1, EXTL3, SCARB1, TMC8, JAM3, TXNDC15, CR2, G6PC3, TXNDC11, CHSY1, SLC44A1, SEC63, MFAP1, SLC29A1, MPZL1, SLC4A2, DNAJA1, EMC4, DCN, NCLN, ERLIN2, RTN4, POMT1, ESYT1, SEMA4A, ABCC4, SSR4, CNTN1, VAPA, DHCR24, CYBA, PTPRK, ICOSLG, LRP1, PEMT, ITGA3, TSPAN9, ACVR1, POMT2, FASN, ASPH, GNG7, PODXL, MGAT3, ANTXR1, TNFRSF21, HACL2, CLEC2B, LAMP1, NECTIN3, PON2, FAT1, LMAN2L, ABCB7, ATP6V0A1, ANXA2, EHD1, ITGAV, B4GALT3, SEMA4D, NOMO2, NCAM1, ACP2, CXADR, SDC1, NCEH1, NAGPA, FMOD, TMED7, ATP1A2, CD151, MBOAT7, NEO1, XK, GPR107, ATAD3A, SEC11C, NDUFB5, BST2, MILR1, ADCY9, ITGB5, SERINC1, EMB, TMUB1, MFGE8, SLC12A7, CLDND1, CD276, DISP1, CPT1A, DIAPH1, SLC7A1, GPR37, C1GALT1, ADAM22, FDFT1, TNFRSF10A, F11R, TMEM245, CLN6, MUC13, FGFR3, HIGD1A, KCNA3, RHBDF2, PLAUR, EFTUD2, SLC25A3, SLC9A7, RNF122, TMEM106B, FAM234B, KDELR1, EFNA4, MPDU1, GLG1, ROR1, TOR1AIP2

Column: 41467_2022_31810_MOESM3_ESM.xlsx-Supplementary_Dataset_1-Protein
Caption: oxidize, covalently biotinylate, and then isolate N-linked glycoproteins from four multiple myeloma cell lines (KMS-**1**)  Dataset 1
Genes (776): JAM2, BASP1, OPA1, MRC2, CD151, MFNG, VDAC3, STX17, CKLF, ENSA, PTPRJ, TLR10, MCAT, GDAP1, RAB5B, ABCD1, CD27, PREB, CD109, PTPRG, MGAT2, P2RY10, RMDN3, CD28, RASA3, SLC67A2, VCAM1, STT3B, PIGN, LSR, DDX11, ABCB6, ERAP2, ANO5, ACSL5, GLMP, MGST3, CD55, VAPA, PTPRF, HHLA2, VAMP8, NOB1, FZD2, MICOS13, ASPH, ALG8, LAX1, JKAMP, TLR4, DERL1, C5orf15, ADAM8, HM13, BCAP31, SFXN4, NPTN, CADM1, LRP1, AP2A1, C3AR1, PTPRK, CD37, CD83, SURF1, DSC3, RPN1, SYT1, SLC30A7, EPHB4, TENM4, STOM, YPEL5, TECR, TAP2, TMX2, PIGG, LSP1, ICAM5, CDIPT, FGFR1, LDLR, MGAT1, DCC, AGRN, VSTM4, CD69, EFNA1, SFXN1, RYK, SNTB2, PILRA, PARL, DSC2, STIM1, CD22, ERBB3, CD99, EPHA3, P2RX5, LRIG1, CSF1, FAT1, CMC1, ORAI3, PTGFRN, EFNB2, MFF, PIGK, CR1, RAB3D, SLC25A26, ICAM1, TRPM7, XK, MOXD1, PTTG1, S1PR1, MTX1, AMFR, CD80, NOMO2, SGCE, TMX1, JAG2, CD59, SCO1, P2RX4, MTFP1, CCR6, SGPP1, EFNB1, CDC42, IL2RG, RAB30, SYNE3, CDS2, CD74, YIPF2, ALG3, ATG9A, UBR3, EGR4, TNFRSF17, EPHA2, MPV17, SNTB1, DERL3, AP2B1, SOAT1, GPAA1, TAOK2, SDK2, FUT8, STX5, VAMP7, MRC1, RAC1, PTK7, MFAP3, MFN1, STBD1, ADCY7, ITCH, CLDN1, ULBP2, ICAM3, CERS2, HLA-DPA1, PROCR, SPCS3, PHIP, MAGT1, CIP2A, RHOT1, LY75, LAMP1, YIF1A, TAPBP, PDCD6, RFTN1, FOLH1, STS, MMGT1, CD81, CD70, VSIR, GPC1, STX7, CISD1, SCARF1, IL21R, STRA6, CD79B, ICAM2, NCEH1, IRAG2, PEX3, PDCD1, WDFY4, OSBP2, GAGE7, LIN7C, PLD4, CD86, VLDLR, CNNM2, ALG1, ATP5MK, FCMR, TMED5, TRAM2, RPN2, LETM1, ALG5, SLC25A15, LMBRD1, FLOT2, FZD1, FCRLA, HACL2, SELENOI, SIRPG, SMAP1, SLC30A1, CIB1, ADCY9, GLCE, CLIC1, VDAC1, P2RY8, CRTAP, CLCN3, PTPRC, ROBO2, PCDH9, AP2M1, COQ8B, CD72, MET, ABCA1, EPHB2, TMED2, ATF6, HACD3, ATF6B, CKAP4, AUP1, GNA13, NCAM2, VMP1, LRBA, MIPEP, EVI2B, ESYT1, TPCN1, DAG1, MCL1, EHD4, BROX, EHD1, LRP6, TAP1, AP2S1, ITPR1, WFS1, SYVN1, PTPRS, EMC7, RAP1B, INSR, TENM2, PODXL, SMOC1, LRP10, MSMO1, HLA-F, ST14, CAP1, MBOAT7, TOMM22, SLC43A2, CNNM3, MEST, YIPF5, SCRIB, CSF2RB, KLRG2, ZFPL1, ABCD3, PLD3, ATP6V0A1, AAK1, EMB, HSPA9, MRS2, STT3A, PEX16, CD4, BTLA, LPAR5, ANKH, GPC6, LMTK2, CD320, MT-CO2, VDAC2, IL2RB, SURF4, TENM3, FOCAD, CYB5B, HVCN1, ERN1, MTCH2, ALG11, EMC1, STX11, SLC44A2, USE1, PTPRD, SCO2, TSPO, DCXR, LRFN1, TMED4, SLC25A10, SMAGP, MAPKAP1, BCL2, PEX12, RAB8B, SUN2, GRK6, FIS1, NSDHL, THY1, MYO1G, PSD4, SLC44A1, PPM1L, ITM2C, DSC1, PROM1, SLC37A4, ZMPSTE24, PIGB, SLC31A2, ACSL3, IL3RA, APH1A, MFSD6, FADS2, QSOX2, TIMM21, MERTK, SLC35C1, RRAS, GPM6A, ABCG2, CD9, STX18, CYBC1, RAB5C, MIA2, TPST2, ENPP4, EMD, CLCC1, TRPV2, IGF1R, ESYT2, COX7C, RHEB, SLAMF7, RAB2B, P2RX1, ICMT, WNT5A, HYAL2, ADA, MLEC, ATRN, GPR15, RALB, ARL6IP5, SACM1L, MANEA, TEX10, GPC4, GPC2, LMF2, CERS6, MFGE8, DERL2, TMED3, PON2, COQ8A, CNNM4, ABCC4, NDC1, MUC21, NCLN, SSR3, TMC6, FN1, ROR1, NAT8, ANXA2, HACD2, DSG2, JAM3, RHOT2, FADS3, NFXL1, DGAT1, TMED1, XPR1, LAMB3, RAB29, SLC30A9, TRPM4, RELL1, LRFN4, LBR, ADAM9, TIMM29, TNK2, ERAP1, DSG1, TIMM50, BPNT2, PRRT3, NOMO1, GGT1, RRAS2, RAB18, LEMD3, CR2, NLGN2, ABCA7, DHCR7, CCR7, SPCS1, CLIC2, CD1C, EFR3A, CD38, DPEP1, DPM3, TMEM259, PTAFR, CD2, DMD, GOLM1, MFSD8, KTN1, CHAF1A, SELENOT, STK10, IGSF3, PLPP1, RRBP1, SLC25A16, EMC3, MYORG, GET1, CD46, SV2A, PCDH1, RRP12, PGAM5, FCHO1, MFN2, LYN, MYADM, MFAP1, ALG9, CMC2, OCLN, EMC10, ABCB7, ENPP1, P2RX7, GOLM2, NRCAM, SLC25A32, DLG1, MMP15, LAMP2, TLR6, MTDH, GRIK4, RER1, GPAT3, TFRC, LSAMP, CD1D, ADRB2, ELFN1, RMP64, CLN6, CLGN, CPT1A, FLRT3, SLC46A1, SPNS1, EVI2A, ACSL1, UGT8, TOMM20, ICOSLG, TNFRSF13B, SEC62, BAX, VAPB, FZD6, TAPT1, KCNN4, BLK, ANO1, BST2, ROBO1, LPAR2, SFXN3, ABCC5, NRP2, NEGR1, COX15, TIMM23, RHOG, CD48, FLOT1, EDEM1, RFT1, EBP, FKBP8, FADS1, PLPP3, MPC2, EMC4, HLA-DRB3, LMAN1, FLT3, SGPL1, ACSL4, DDR2, COMT, CD226, PLAUR, APMAP, ULBP3, ITM2A, FFAR2, ANO9, CD7, FAS, LRFN2, CNTN1, ATP7A, CDON, IL6R, SFXN2, TMEM63C, PIGS, LY9, SUSD3, BMPR2, CD53, PTPRE, DISP1, RAB35, CD101, GPR55, ALCAM, SLC30A5, DAD1, CD36, PIGO, MCU, ST6GAL1, SELL, TLR1, LAMP5, CLN3, TRAF3, LRP8, GOLT1B, MCUR1, RTN4R, COX6C, TRPM2, CD276, GGT7, MT-CO1, CD8B, SORBS3, MUC1, CD44, TMEM9, ALG6, JAG1, RACK1, SELENOK, RHOA, ESAM, TMX4, NOC4L, LMAN2, TMED9, SEC63, HLA-DRB5, EMP3, TYRO3, RNF5, DDR1, CLIC4, TRAF3IP3, TOR4A, ODR4, CADM4, AP2A2, F11R, ITPR3, CXCR4, PTPRA, PLP2, ITPR2, NTRK2, INTS5, ADCY6, SLC30A6, CD58, C6orf58, MTCH1, HGSNAT, SIDT2, B3GALT4, EI24, TM2D2, MT-ATP8, RAB38, MILR1, TPBG, TLR7, SCD5, SLC26A3, S1PR4, SLC31A1, WNT5B, LAIR1, APLP2, HLA-DRB4, CD33, IGSF8, UBAC2, MAST1, SLTM, PISD, MMP14, DDOST, L1CAM, KCNA3, NRP1, TMX3, ACVR1, ALG2, CD82, IL7R, TMCO1, GNPTAB, CD47, RAB9A, CCR1, CSPG4, SRC, VPS28, NCAM1, CEPT1, MARK2, PIGT, CD19, RAB1B, MPZL1, TMCC3, HEY2, KCNQ5, HCLS1, ITGB7, JAGN1, HLA-DOB, SUN1, OXA1L, BTAF1, CXCR3, RAB5A, FCER2, TMEM67, HLA-DPB1, PECAM1, CNR2, S1PR2, SLC1A4, BCAM, TLR9, CLCN7, CHPF2, NEO1, SIRPA, MICA, RAB8A, RP2, PXDN, HERC1, LAT2, SIT1, SYPL1, ST3GAL5, MFSD1, ANO6, MGST1, TMC8, ERMP1, MOGS, CISD2, CD63, CPNE1, SYNE2, EFHD2, YIPF1, UBR4, STING1, CD93, PVR, YIPF3, ADCY3, SDK1, PANX1, ACKR3, GPAT4, PIGU, NPC1, GGH, MAVS, ECE1, GRM4, UXS1, YIF1B, PLPP6, RDH11, TTYH3, CCR10, SPG7, COX20, ATP6AP2, SDC1, TMED7, MCAM, PTPRM, SLC33A1, TRAM1, RECK, RTN4, SRPRB, ERG28, KCNA2, IGF2R, EPCAM, NEMP1, LIME1, CD79A, SPCS2, STX4, TXNDC11, IKBIP, NKTR
